Gene lists read by software from the paper's tables and supplementary files (Rummagene). Names were converted to human gene symbols, whatever the organism studied; row order is not kept.

Genes (22): CLDN1 CLDN10 CLDN11 CLDN12 CLDN14 CLDN15 CLDN16 CLDN17 CLDN18 CLDN19 CLDN2 CLDN20 CLDN22 CLDN23 CLDN24 CLDN3 CLDN4 CLDN5 CLDN6 CLDN7 CLDN8 CLDN9
Column: ijms-14-18148.pdf-0-Unnamed_0

Paper: PMC3794774
